Paper: PMC9805211
Gene lists read by software from the paper's tables and supplementary files (Rummagene). Names were converted to human gene symbols, whatever the organism studied; row order is not kept.

Column: 13148_2022_1414_MOESM1_ESM.docx-0-Nearest_Gene
Caption: percent methylation rather than read count data with a linear mixed-effect model (Additional file **1**)  Additional file 1. Supplemental Table 1. Linear Mixed Effects Analysis of DNA Methylation Change after Cardiac Surgery. This multi-level linear regression model fitted the percent methylation of each CpG with fixed effects for cell type estimates, age, sex and a random effect for each individual. This table shows the five most significant CpGs in this analysis. Supplemental Table 2. Comparison of Preoperative and Postoperative in silico Cell Type Estimates with Fluorescence Activated Cell Sorting (FACS) Measurements. FACS was performed in a subset of 12 patients to evaluate the efficacy of in silico cell type estimates. Pearson correlation was used except when Shapiro-Wilk normality test p
Genes (5): BNIP1, CLTCL1, GRID2, MYOCOS, PPP1R13L
